Paper: PMC5310007
Gene lists read by software from the paper's tables and supplementary files (Rummagene). Names were converted to human gene symbols, whatever the organism studied; row order is not kept.

Column: 12864_2017_3578_MOESM3_ESM.xlsx-10k_cis_annotation-Target_gene_name
Genes (1164): TRIM13, B4GALNT4, UBA52, JPH3, TRAF7, KLHL35, INPP5D, WDR88, RD3, KLHL7, MCHR1, TEX264, MARS2, NES, EPB41L4A, CSF2RA, HDDC2, CFTR, PUS3, CDHR3, RPUSD3, ATG9B, ARRDC5, LUC7L, KRABD3, LENEP, ARRDC1, TSPAN18, PCDH19, HFM1, TAFA2, A1CF, PSMD12, ISYNA1, DBX2, CPEB3, ZNF804A, IGF2BP1, MCC, ZNF263, ICAM5, TMEM139, ZIC5, IQCN, PPP1R12C, PTMA, LACTB, SH2D3C, PVR, ZNF674, CNTN5, KIF6, SERPINH1, NAT16, AP2B1, PCDH7, NALF1, RPS6KA2, MIS18BP1, OGG1, IRX6, PAX6, SHISAL2A, FHIP2A, IL13, TNIK, PANK3, MAST4, CMTM6, UBALD1, DBI, WDR81, TWF1, IRF8, CDKN1B, STOML2, ZBTB22, SLFN14, IFT57, PTPN3, ALDH18A1, NEXMIF, TSLP, ADCK2, LPAR5, LSAMP, PRIM2, LYPLAL1, PTMS, TMEM125, NTN1, TMEM9B, HCRTR1, STARD10, LYPD5, HSBP1, SLC36A1, AP3B1, RNASEH1, GALR2, SSC4D, KEAP1, MAPK10, LIPA, FRMD3, ZNF496, DIO2, LRRC31, RNF207, FAM20C, CSAD, TIA1, ASAP1, ZNF516, VWF, FYN, STAG3, PRM3, BICC1, FAM135B, PRNP, KCNIP4, CXCL12, GLCE, TTC34, NEGR1, WDR31, SEC14L1, NCAM2, MAGI1, KCNK12, HEATR5A, CELF4, RANGAP1, ELK3, BEST4, NID2, RFX4, NINJ1, ZDHHC22, GLIS3, TSPYL5, FOXB1, ADAMTS12, NLRP5, TEPSIN, CIDEC, EMC9, ZKSCAN5, MCIDAS, DR1, RAB10, NAT9, SRCAP, CREG2, RAB3B, WDR64, MGST3, ZACN, XIRP1, CEP43, BCAR1, SP1, RAD9A, PIAS3, KLHL31, CLXN, HIC1, FAM193A, DPYD, KCNA4, AP5Z1, KAT8, HERC6, SNRNP70, ARK2C, VPS13B, PRSS36, DPY30, HEXIM2, PGR, FAM3D, PFKM, ZNF609, PDE4C, AUTS2, HES7, ZBTB7C, DIAPH3, PHC3, CAMSAP2, GALNTL6, CFAP46, DUOXA2, NRG3, HNRNPC, ZFR, TMEM108, CARD9, FBN1, DRC11L, TBL1XR1, CXXC1, SH3RF1, FLT3LG, SFRP4, KIF17, IRS4, NEDD4L, CABS1, DCC, GTF2IRD1, ITGA4, EPB41, ASB18, IKZF2, MAPK9, CALHM5, CA5A, ST6GALNAC3, DNMT3B, CDKN1A, MKX, RAB26, DTD2, EMC3, NUDT15, KCND2, PI4KB, CRTC1, TRHDE, B9D1, NOCT, WDR44, FCHO2, SUGT1, SRGAP1, KRT5, RTKN, SLC6A17, SLC60A1, ZBED11, TMEM179, KYAT3, AEBP2, PSMB11, DRC5, SLC5A7, SPDEF, P2RY4, TMEM177, STXBP6, LOXHD1, EIF2S3, ARHGEF10L, MUL1, ADAMTS8, TAPBP, PHC2, ZNF536, CCDC88C, SNX6, CDIPT, CFL1, CARMIL3, LEF1, COPG2, PDIA2, ZNF362, PRMT6, HRAS, MINDY2, CD59, TXNIP, ACTR1A, GPR3, LY6H, DHX30, DLL1, ANKMY1, RPL22, AACS, TAL1, CD2BP2, CDKL1, HTR4, ROBO2, SPO11, TXNRD3, TNRC6C, WDR5, FAM174A, NCKAP5, CTDSPL, TRAPPC3L, AGAP2, CASP9, CALCR, ATP8B1, PSEN2, KRT77, RIC1, BTG2, BCL2, PPP6R1, HOPX, HJV, NOL4L, RNGTT, ZNF366, TMEM151B, RNF216, PTGES3, NLGN1, RNF220, ANXA3, HYAL3, GPN1, PHAX, ACACB, CCDC150, EMC1, CFAP221, RHPN1, ZNF214, HERPUD2, ABCB8, RSPH14, CYSTM1, CAPN12, ANO10, POLM, CCKBR, SIAH3, INHBA, RAB4A, RCSD1, SLC2A6, VSTM5, MINK1, LRRIQ4, ATP1B4, DGAT2L6, HGF, RGS7BP, TJP2, CDK4, SEMA6A, IL17RD, LRRTM3, MYCBPAP, KCNMB1, GUCD1, CUL1, CDK5, CPE, FAM120B, UCN2, CSTA, RYR3, NLRP8, ARSJ, AHI1, BAG2, RPL26L1, FLAD1, SHANK2, GALNT16, IGLON5, SMG6, NUDT4, SLC25A1, MAGIX, RPL31, TBC1D9B, KCNJ16, GRINA, HLCS, C3, CNFN, TLDC2, CHD5, WFDC3, UTP25, SPAST, CCNQ, TMEM63C, ICAM4, LAPTM4B, GRHL3, NXPH1, KXD1, CERKL, TAF5L, SLC7A1, ANO2, LYRM4, AK2, TIGD7, ADCYAP1R1, SMPD3, GNAO1, MAMDC4, RGS11, GPR156, CNGA4, SYT3, DUOXA1, PACSIN1, EXO1, GPX7, PPP3CA, ADRB1, CIMIP2A, ZFAND2B, PUM2, ATPSCKMT, MCM6, TRDN, DIPK1C, ACOT7, CHMP4C, PADI2, CDH24, IMPDH1, C1D, ARHGAP22, GOLM2, LRGUK, CIP2A, SUCLG2, HSPBP1, ARRDC3, ELP4, RIN2, NOL4, FSIP2, ACY1, EME1, RRM2B, PNPO, DYNC1LI1, COL26A1, CALN1, ARL4D, PHACTR3, NRXN2, ANGPT4, MMS22L, ECHDC3, ADPRHL1, MARK2, MVB12B, FIBP, RFX2, DLX6, PITX2, TMPO, FBXO3, UBE2N, LRRC30, DDB2, SLC1A1, RAP1GAP, ADAMTS18, RPL38, PTGDS, MEF2D, PTPN22, PEX12, INTS14, TLCD5, ACOX3, PTGIR, CABP1, CMTM7, EXOC3L4, HSDL2, EDNRA, PDE4B, CDK17, ARHGEF4, HS6ST3, ELF1, SLC25A53, ZC3H15, PRKG1, MCAT, EFR3B, HDLBP, FITM1, GPR37, UBA6, UBR4, ACOD1, HTR2A, SNCAIP, CWC27, GPC5, PKD1L3, SPATA4, MS4A13, TRPC4AP, HES6, SNX32, SEZ6L2, RUVBL1, TRIM41, DPH1, MYCBP, ARSG, VEGFD, KLRG2, LUZP2, GNA11, CDCA7, WDR72, CRB3, IFT80, TTC17, MED18, MATN3, POLN, PDCD1LG2, LCA5, NQO2, CPA6, GPR19, HMGA1, RFX5, EGFL7, SNTB1, PYGL, FEZF2, FOXO3, GINS1, CPNE1, NARS1, RHBDL2, MARCO, TOP1MT, KCNIP1, WDR75, RAD54L, ARHGEF38, CD7, JAKMIP2, SHISA6, GJA9, ACIN1, PRSS35, IRF4, REEP2, RPS11, NOAZFP, ADGB, RPL13A, TADA3, CADM2, ZFAND2A, NETO1, PCDH10, SPATA17, MAP9, SCRIB, GJB7, CLCF1, CHCHD7, KIF2C, LINGO2, CCDC184, SLC22A8, TLE6, PRDM14, SAMM50, NECAB2, GNAI1, SLC38A12, ADGRL3, COG6, SPRED2, P3H1, KIF21B, DIO3, SLC35B2, SLCO1A2, PSME1, SH3BP2, ADAMTS5, PCID2, ICAM1, PDLIM1, KIF26B, ATP2B3, CWC15, ANKRD34C, DNAH6, KCNN4, RGS6, CCDC121, NOS3, ME2, FBXL3, HELT, MGARP, PRRT3, TRIM45, HMGXB4, CUEDC2, SHISA4, KNCN, SRP68, FN3KRP, BCL10, GPHN, MAPK6, PBX3, CNTNAP5, C1GALT1C1, FGD2, ZWINT, PER1, MAN1A2, POLDIP3, NFKBIE, ZNF235, TESPA1, OXSM, IFT22, FLNB, NFS1, MEIS1, TCHH, ZBBX, CAPN10, CATSPERB, CAMK1G, CTSW, FAT1, USP15, CCAR1, SNRNP200, CC2D2A, NAALADL2, NAT10, ITK, WDTC1, KIF2B, FKBP6, LRIG3, ASIC2, WDR27, ELFN2, GRAMD2A, GOLGA7B, CCNO, DPP6, LAG3, XRN2, TBC1D13, TGM5, TLCD2, NUDT17, EBF1, RPL10, TPST2, CHIC1, KCNN2, DLX5, CDH13, GPR108, PAX5, BRPF3, TPBG, CH25H, SKA1, EZH2, BEAN1, ELAVL4, TFIP11, GPC3, CBX5, AWAT1, TSPAN31, PSMG4, TNS1, GINM1, GPC6, BOD1, MPHOSPH8, EDF1, AGTRAP, POMC, ZFP90, LMNA, CDH10, RNASEK, ANKRD35, PIR, TRIM67, MATK, KHDRBS1, MFSD12, CACNA1S, ST3GAL4, GLRA1, KLHL36, DMAP1, ONECUT1, DPH6, ABCA10, EPN2, SPATA20, TTC28, PPIL1, PRRC2C, ACAP1, USP35, EDARADD, PSD3, NHERF1, TM4SF4, FAM181B, NAV3, ZNF793, FAM13B, RPS7, USP29, UBA2, FBXO7, CLDN19, PHYHIPL, PPP2R2B, ZC2HC1A, PSME4, COL8A1, ABCC3, SLC38A8, ANKRD33, GRAP2, RB1, EPS8L1, KIF23, NKAIN2, POU3F2, LCT, MMP13, FHIT, MYZAP, KIAA0825, BPIFC, BCL6B, SLC24A2, HMG20B, NANOS3, PLK3, L3MBTL2, PITPNM2, DENND2A, PTPN23, PRSS8, KIRREL3, GLRA2, MUS81, DELE1, EMC2, MEF2C, FGGY, ATP8B3, GGACT, EFEMP2, SRPK1, TRAPPC9, SNX30, ALOXE3, TADA1, SGCZ, KRT23, ST8SIA3, TSHZ1, KDELR3, EGR1, ATP6V0E1, CSMD2, LIPE, ATOSB, SLC16A11, AKAP10, NWD2, OPCML, ICA1, ANO1, WIPI1, DNLZ, RPLP1, RCOR2, H6PD, MAN1A1, EFNA5, EML6, LMTK3, PRSS12, GRM2, GFY, CFAP69, GPR161, RTL9, C1QTNF7, RALYL, RREB1, TMPRSS11D, LMOD1, SLIT3, ZNF286A, RBPJ, SLC17A7, NEURL4, FRAS1, SOCS2, CCNJL, WDR35, RNPEPL1, CEACAM16, TAB1, EML1, PHF7, HGH1, SNAP91, PDE4D, HOMEZ, KDM4C, ANPEP, MALT1, GNRHR, TMEM229A, HHIP, ASAH2, ARAP1, SH3D19, ABHD17A, AMN1, AKIP1, TBC1D8, SIRPD, FAM234A, DCAF11, MEP1B, CREB5, DENND1C, STARD3NL, TMEM154, TRIM42, SNRPD3, TKT, PDE7B, IMMP2L, ZBTB7B, HEY2, RNF20, ATP13A3, ESPN, DUSP21, HYAL1, CLDN14, CHD9, BSX, SLCO3A1, HYLS1, NTRK2, TAFA1, LRRC66, UBE2H, CSMD1, SLA, GDPD5, LGALS1, SLC1A4, PAXBP1, METTL16, ARNT2, CAMKK2, ASS1, DSCAM, TRPM1, GIPC3, PRICKLE2, ZFYVE28, CNIH4, MYC, BTBD19, ZNF451, PTGR2, GALR1, STX16, ACADSB, SMC4, BCAN, RAB12, CCNG1, CYTH3, FOXM1, GAB2, ZNF804B, CPXM2, ATP23, CPB2, DCBLD1, EPDR1, SPATC1, ASB10, COL4A1, ATXN7, ZNF827, FOXO1, CHADL, ZNF281, SPINK5, LY86, DZIP3, PSD, TNFRSF21, ALOX15, RPS15, EXOC7, ZNF518A, KCNJ6, ARAF, PEF1, HIVEP3, SUN1, MCMDC2, SP2, DCDC2, ARMC1, PGBD5, DPP10, TENM2, SLC25A23, CDH12, MRPL27, AAMP, LIN7B, LRRTM4, CHD4, DUSP6, DSG4, CCSER2, MYOT, NFAM1, SALL2, RPRM, PM20D2, ARHGDIG, BUB3, MYCBP2, CDK9, LHFPL4, ATP5F1B, CCDC9, AFF1, GPBAR1, MYO18B, DNMBP, SLC16A10, SLC35A3, GOSR2, ATP13A2, ATP13A5, CASP2, GAB1, SYN3, TMEM183A, PIGA, KLHL26, RSBN1, LPO, ZNF407, RBM12, TSPOAP1, FBXL15, DDOST, BICDL1, GAREM2, ZFHX2, SFXN3, ARRB1, LRP1B, TGM7, ABCB6, ALDH7A1, KASH5, SENP1, ANKRD40, TTL, PTPN14, SYNPO2, ATP5MF, SIX1, KSR1, POU2F3, IQGAP2, GRAMD1C, COL21A1, ZC3H13, XYLT2, NRN1, FLRT2, PVRIG, TBC1D21, TNFRSF17, FABP6, PTPN13, HEBP1, KCNV1, GEMIN8, SNPH, PFKFB4, NEK10, ROBO1, CITED1, CLEC2L, PCDH9, MAGOH, SNRK, HAPLN3, RAE1, MTFR1, UBXN6, POU3F1, CHN2, GEMIN7, UPB1, EPN3, GNB1L, CAND1, ARPC2, PARS2, MPO, LSM8, CNMD, CES5A, HAO2, CDC25A, KCNJ2, KLHDC10, CAPRIN1, CAMK2N1, CAMKMT, POLR2M, UHRF1, SLC7A4, GRAMD4, SLC38A10, STXBP5, CAPNS1, CHRAC1, ABTB2, HSD17B4, SGCB, STK4, TANK, ASB5, ALOX12, CXXC4, PON1, MAVS, API5, WNT9B, SGCD, B3GALT1, CX3CR1, WDR48, SLC68A1, PACSIN3, UBL4B, IKBKB, SYNJ1, ARID5B, FGF14, SFT2D2, SH3BP4, ELK4, NUDT19, BRD1, DEPDC4, SCYL1, ALDH16A1, S1PR5, REXO1, BPGM, OTX1, NR2E1, TRIM62, GNA15, LHX5, UBR2, C1R, PKD2L2, MSI1, DNAH5, ZNF394, TMEFF2, PPID, LSMEM2, EIF3B, IBA57, PDE3A, ST6GAL2, INTS12, SASH1, HRH1, GZMM, VANGL2, ACTR6, CDH5, LRRC56, DAB1, ASCL3, SNAPC4, TG, PNPLA1, SCMH1, ID2, SLC44A3, COL6A3, MEX3A, SLC34A3, ANKS1A, BAZ2A, MFGE8, GLYCTK, PNKD, NOL12, RASD2, PRR3, ASIC3, HPSE2, TM9SF4, MACROD2, HYAL4, KCTD21, SLC26A8, RPL29, ZNF597, PDCD2L, CHRNB2, DET1, SLC16A13, CAMK1, FSCN1, ADAM19, APC2, SELENOP, PCMTD2, SDHB, GRIK2, NRXN3, PPP1R9A, TKTL1, ARMC12, OVCA2, CLEC11A, MRPL45, NUF2

Column: 12864_2017_Article_3578.nxml--Target_genes
Caption: K/100 K upstream and downstream of the lncRNAs. The results indicated that there were **2**  LncRNAs and its potential target genes associated with pubertyZNF175DNAJB2EMC3PRLHRMEF2CZNF444IGF2BP1CD38GnRH1
Genes (8): EMC3, IGF2BP1, ZNF444, ZNF175, PRLHR, CD38, MEF2C, DNAJB2

Column: 12864_2017_3578_MOESM4_ESM.xlsx-Sheet1-gene_name
Genes (11): MEF2C, GABRR3, FSHR, CD38, IGF2BP1, ZNF444, GABRA5, PRLHR, DNAJB2, GABRG2, EMC3
